Paper: PMC11840260
Gene lists read by software from the paper's tables and supplementary files (Rummagene). Names were converted to human gene symbols, whatever the organism studied; row order is not kept.

Column: fimmu-16-1534462.nxml-Table_1-Cytokine
Genes (33): CCL2, CCL7, CXCL10, CXCL11, CXCL9, FGF2, HGF, IFNG, IL10, IL13, IL15, IL17A, IL18, IL2, IL22, IL27, IL3, IL31, IL4, IL5, IL6, IL7, IL9, KITLG, LIF, LTA, MIF, TNF, TNFRSF1B, TNFRSF8, TNFSF10, TNFSF13B, TSLP
